Source: Rummagene, which extracts columns of genes from supplementary tables. Genes are given as human symbols even where the study used another organism, and not in the table's order.

Genes (190): ABAT ABCC8 ABLIM3 ACADSB ACOX2 ADCY9 ADIRF AFF3 AGR2 AGR3 AKR7A3 ANKRD30A ANXA9 APBB2 AR ASTN2 AZGP1 BBOF1 BBS1 BBS4 BCAS1 BCL2 BMERB1 C4A CA12 CACNA1D CACNA2D2 CAMK2N1 CAPN8 CCDC170 CCDC74B CCNG2 CDC50B CELSR2 CERS6 CLSTN2 COX6C CPB1 CRIP1 CXXC5 CYB5A CYP2B6 CYP4B1 DACH1 DCPH1 DEGS2 DHCR24 DNAI7 DNAJC12 DNALI1 DYNLRB2 ECI2 EEF1A2 EFHC1 ELAPOR1 ELOVL5 ERBB3 ERBB4 ESR1 EVL FAAH FAM174B FBP1 FOXA1 FSIP1 FUT8 GALNT6 GALNT7 GAMT GATA3 GDF15 GFRA1 GPD1L GREB1 GSTM3 HHAT HPN IGF1R IL6ST INPP4B INPP5J IRS1 KAT6B KCNK15 KCTD3 KDM4B KIAA0040 KIAA0232 KIF5C LONRF2 LRBA LRIG1 MACIR MAGED2 MAPT MAST4 MCCC2 MED13L METRN MLPH MREG MRTFB MYB MYO5C NAT1 NKAIN1 NME5 NPDC1 NPNT NRIP1 PARD6B PBX1 PCP2 PCSK6 PDZK1 PGR PIERCE1 PLAT PLCD4 PNPLA4 PREX1 PRLR PRSS23 PTPRT RAB17 RAB26 RABEP1 RALGPS2 RARA RBM47 REEP1 REEP6 REPS2 RERG RETREG1 RHOB RNF103 SALL2 SCCPDH SCNN1A SCUBE2 SEC14L2 SEMA3B SEMA3C SEMA3F SERPINA3 SERPINA5 SIAH2 SIDT1 SLC16A6 SLC19A2 SLC22A5 SLC27A2 SLC2A10 SLC39A6 SLC44A4 SLC67A1 SLC7A8 SPDEF SRARP SSH3 STARD10 STC2 STK32B SUSD3 SYBU SYT17 SYTL2 TBC1D9 TBX3 TCEAL1 TESMIN TFF1 TFF3 THSD4 TMEM25 TOX3 TPRG1 TSPAN1 TSPAN13 TTC39A UGCG VAV3 WFS1 WNK4 WWP1 XBP1 ZMYND10 ZNF552 ZNF703
Column: ol-14-02-1247.nxml--Gene
Caption: et al data (74), only 8 genes were observed to be direct target genes (**Table VII**)  Comparison of ESR1 and forkhead box protein A1 co-expression Oncomine™ analysis with the direct targets of ESR1(39)STC2GREB1SIAH2PGRIL6STNRIP1ADCY9CCNG2

Genes (114): ABAT ABCC8 ABLIM3 ACADSB ADIRF AFF3 AGR2 AGR3 AKR7A3 ANXA9 AR BCL2 CA12 CACNA1D CAMK2N1 CCDC170 CERS6 CLSTN2 CRIP1 CYB5A CYP2B6 DACH1 DNAJC12 DNALI1 DYNLRB2 EFHC1 ELAPOR1 ELOVL5 ERBB3 ERBB4 ESR1 EVL FAAH FAM174B FBP1 FOXA1 FSIP1 GALNT6 GALNT7 GAMT GATA3 GFRA1 GPD1L GREB1 GSTM3 IL6ST INPP4B INPP5J IRS1 KCNK15 KCTD3 KDM4B KIAA0040 KIF5C LRBA MACIR MAGED2 MAPT MAST4 MCCC2 MED13L METRN MLPH MREG MYB NAT1 NME5 NPDC1 PGR PIERCE1 PNPLA4 PTPRT RAB17 RAB26 RABEP1 RBM47 RERG RETREG1 RHOB RNF103 SCCPDH SCNN1A SCUBE2 SEMA3B SEMA3F SERPINA5 SIAH2 SIDT1 SLC16A6 SLC22A5 SLC2A10 SLC39A6 SLC44A4 SLC7A8 SPDEF STC2 SYBU SYT17 TBC1D9 TBX3 TESMIN TFF1 TFF3 THSD4 TOX3 TSPAN1 TSPAN13 TTC39A UGCG VAV3 WFS1 XBP1 ZMYND10 ZNF552
Column: ol-14-02-1247.nxml--Unnamed_0

Genes (45): ACADSB AKR7A3 ANXA9 AR BCL2 CA12 CACNA1D CACNA2D2 CAMK2N1 CCDC170 CCDC74B CYP2B6 DNAJC12 DNALI1 ERBB4 ESR1 FAAH FBP1 FOXA1 GATA3 HPN IL6ST KIAA0040 LRBA MAGED2 MLPH MYB MYO5C NAT1 PGR PIERCE1 PTPRT RAB17 RABEP1 RERG SCNN1A SEMA3B SLC39A6 SLC7A8 STC2 TBC1D9 TFF1 TFF3 THSD4 XBP1
Column: ol-14-02-1247.nxml--ESR1

Genes (45): ABAT ACADSB AFF3 AGR2 AR BCL2 CA12 CACNA1D CYB5A CYP2B6 DNAJC12 EEF1A2 ERBB4 ESR1 FAM174B FBP1 FOXA1 GATA3 GPR160 GREB1 GSTM3 HPN IL6ST INPP5J KDM4B KRT18 LRBA MLPH MYB NAT1 PGR PTPRT RABEP1 RBM47 RERG SEMA3B SLC19A2 SLC39A6 SPDEF STC2 TFF1 TFF3 TSPAN1 TTC39A XBP1
Column: ol-14-02-1247.nxml--FOXA1

Genes (8): ADCY9 CCNG2 GREB1 IL6ST NRIP1 PGR SIAH2 STC2
Column: ol-14-02-1247.nxml--Genes

Paper: PMC5529806
